Paper: PMC3777920
Source: Rummagene, which extracts columns of genes from supplementary tables. Genes are given as human symbols even where the study used another organism, and not in the table's order.

Column: pone.0075021.nxml--Unnamed_0; pone.0075021.nxml--Inflammation_marker
Caption: inflammation marker before (month 0-6) and during (month 7-24) IFNβ treatment is shown in **Table 3**  Odds ratios for simultaneous MRI activity for each 1 SD increase in each inflammation marker before and during interferon beta treatmentPTX3sTNF-R1CXCL16MMP-9CCL21IL-1RaOPNOPGTGFβ1ALCAM
Genes (8): PTX3, MMP9, SPP1, CCL21, CXCL16, ALCAM, IL6R, TNFRSF11B
